Paper: PMC5975610
Gene lists read by software from the paper's tables and supplementary files (Rummagene). Names were converted to human gene symbols, whatever the organism studied; row order is not kept.

Column: ott-11-3101.nxml--Gene
Caption: were synthesized by Sangon Biotech (Shanghai, China), and the primer sequences are listed in **Table 1**  Primer sequences for qPCRCPT2RCPT1AACLYACC1FASNSCD1Actin
Genes (5): ACLY CPT1A CPT2 FASN SCD
